Paper: PMC8047312
Source: Rummagene, which extracts columns of genes from supplementary tables. Genes are given as human symbols even where the study used another organism, and not in the table's order.

Column: Table_1.XLSX-Sheet1-gene_names
Caption: among databases. We gathered 62 ferroptosis-related genes from prior studies and were presented in **Supplementary table 1**  Click here for additional data file
Genes (62): GCLM, AKR1C2, SLC7A11, CBS, ACO1, EMC2, PHKG2, NOX1, FTH1, FADS2, CISD1, PTGS2, ACSL4, MT1G, ALOX15, IREB2, CARS1, CS, GOT1, ACACA, HSBP1, ABCC1, HMOX1, GSS, LPCAT3, NFE2L2, SQLE, FDFT1, NCOA4, FANCD2, PEBP1, STEAP3, CDKN1A, PGD, RPL8, TFRC, ALOX5, ATP5MC3, GLS2, SLC1A5, ACSF2, TP53, AKR1C3, CRYAB, KEAP1, ZEB1, G6PD, HSPB1, GCLC, NQO1, ACSL3, AKR1C1, CHAC1, AIFM2, CD44, NFS1, SAT1, GPX4, DPP4, ALOX12, HMGCR, SOCS1

Column: Table_2.XLSX-Sheet1-Markers
Caption: immune-related functions. The molecular markers of each immune cell and pathway were presented in **Supplementary Table 2**  Click here for additional data file
Genes (28): VSIR, HLA-E, CD83, CCL17, CCL5, CLEC4C, PRF1, DDX4, CD2, IL12RB2, B2M, CMA1, IDO1, KLRC1, PDCD1, GPR146, IFNG, CD40, CXCL10, CD8A, PMCH, CD4, EVI2B, BTLA, BACH2, ITM2C, CD1A, CCL16

Column: Table_2.XLSX-Sheet1-Unnamed_2
Caption: immune-related functions. The molecular markers of each immune cell and pathway were presented in **Supplementary Table 2**  Click here for additional data file
Genes (26): VSIR, CCL22, KLRF1, TPO, HSD17B11, CXCL13, MS4A2, CD38, IFIT1, CD274, LAIR2, CXCR3, CD58, CD1E, TBX21, CD226, TMPRSS6, PLAT, HLA-A, BANK1, CD19, LAMP3, SELP, GZMA, LAG3, CD68

Column: Table_2.XLSX-Sheet1-Unnamed_3
Caption: immune-related functions. The molecular markers of each immune cell and pathway were presented in **Supplementary Table 2**  Click here for additional data file
Genes (23): CXCR5, CD160, TAP1, CCL1, IFIT2, CD209, CTLA4, THEMIS2, CCND1, CD8B, GZMB, AHR, SMAD2, BLK, CD70, CLEC5A, LGALS9, CTSC, HLA-C, TGFBR2, TPSAB1, CD27, KDM6B

Column: Table_2.XLSX-Sheet1-Unnamed_4
Caption: immune-related functions. The molecular markers of each immune cell and pathway were presented in **Supplementary Table 2**  Click here for additional data file
Genes (18): CXCL2, CYBB, BTLA, CD244, CCL13, STAT4, IL3RA, GLYR1, MEGF9, LAPTM4B, IFIT3, ICOSLG, CXCL10, LGMN, CXCR6, CD28, TNFRSF9, PDCD1LG2

Column: Table_2.XLSX-Sheet1-Unnamed_5
Caption: immune-related functions. The molecular markers of each immune cell and pathway were presented in **Supplementary Table 2**  Click here for additional data file
Genes (16): HLA-DQB1, TFRC, ICOS, PLAUR, MNDA, NECTIN3, CD274, SLAMF1, CCL14, CXCL13, FUCA1, CD38, CD79A, GATA3, CD40LG, IRF7

Column: Table_2.XLSX-Sheet1-Unnamed_6
Caption: immune-related functions. The molecular markers of each immune cell and pathway were presented in **Supplementary Table 2**  Click here for additional data file
Genes (17): TGFBR3, IL12RB2, IL26, ISG20, F5, AIM2, IRF8, CD80, HLA-DQB2, ICOS, RNF145, NLRP12, CD79B, TNFSF14, GPNMB, CXCL9, CTLA4

Column: Table_2.XLSX-Sheet1-Unnamed_7
Caption: immune-related functions. The molecular markers of each immune cell and pathway were presented in **Supplementary Table 2**  Click here for additional data file
Genes (16): MX1, TIGIT, MMP7, PDCD1LG2, NETO2, GNLY, PADI4, LILRA4, IL11RA, HAVCR2, HLA-DQA2, FCRL1, TNFSF15, HS3ST2, SLAMF1, LTA

Column: Table_2.XLSX-Sheet1-Unnamed_8
Caption: immune-related functions. The molecular markers of each immune cell and pathway were presented in **Supplementary Table 2**  Click here for additional data file
Genes (16): FCRL3, TNFSF18, CCL11, GZMB, CSF2, ADAT2, TNFRSF18, LAG3, LGMN, ICAM1, PHEX, TIGIT, SELL, HLA-DQA1, MX2, KLRD1

Column: Table_2.XLSX-Sheet1-Unnamed_9
Caption: immune-related functions. The molecular markers of each immune cell and pathway were presented in **Supplementary Table 2**  Click here for additional data file
Genes (15): LAIR1, RSAD2, IL4I1, CD70, HVCN1, TNFRSF25, TRANK1, MX2, MMP9, IRF4, IFNG, CHST2, PLD4, HLA-A, TNFSF4

Column: Table_2.XLSX-Sheet1-Unnamed_10
Caption: immune-related functions. The molecular markers of each immune cell and pathway were presented in **Supplementary Table 2**  Click here for additional data file
Genes (14): TNFSF8, TNFRSF4, TM4SF19, IL12A, PRKCQ, TIGIT, TNFSF9, HLA-DMA, RALGPS2, IL33, CTLA4, CXCL9, PTCRA, TNFSF10

Column: Table_2.XLSX-Sheet1-Unnamed_11
Caption: immune-related functions. The molecular markers of each immune cell and pathway were presented in **Supplementary Table 2**  Click here for additional data file
Genes (9): NFE2L3, CXCL12, ICOSLG, TNFSF9, TNFRSF8, HLA-DOB, ANXA1, IL12B, FCRL5

Column: Table_2.XLSX-Sheet1-Unnamed_12
Caption: immune-related functions. The molecular markers of each immune cell and pathway were presented in **Supplementary Table 2**  Click here for additional data file
Genes (8): SIRPG, HLA-DRB1, KIR3DL1, TNFRSF9, IRF1, CXCL10, TLR2, LIMA1

Column: Table_2.XLSX-Sheet1-Unnamed_13
Caption: immune-related functions. The molecular markers of each immune cell and pathway were presented in **Supplementary Table 2**  Click here for additional data file
Genes (8): HFE, TNFSF14, BMPER, CD86, IL1R2, LPXN, PRF1, PLA2G2D

Column: Table_2.XLSX-Sheet1-Unnamed_14
Caption: immune-related functions. The molecular markers of each immune cell and pathway were presented in **Supplementary Table 2**  Click here for additional data file
Genes (7): STAT1, BMP8A, IL2RG, HLA-B, PDCD1, ICOS, ITGA2

Column: Table_2.XLSX-Sheet1-Unnamed_15
Caption: immune-related functions. The molecular markers of each immune cell and pathway were presented in **Supplementary Table 2**  Click here for additional data file
Genes (7): CCL5, MX1, HSDL2, HLA-DRB5, TBX21, LAIR1, CXCL11

Column: Table_2.XLSX-Sheet1-Unnamed_16
Caption: immune-related functions. The molecular markers of each immune cell and pathway were presented in **Supplementary Table 2**  Click here for additional data file
Genes (6): LCK, IL21R, HMOX1, HLA-DOA, HTATIP2, TNFRSF8

Column: Table_2.XLSX-Sheet1-Unnamed_17
Caption: immune-related functions. The molecular markers of each immune cell and pathway were presented in **Supplementary Table 2**  Click here for additional data file
Genes (6): TRAF3IP3, TNFSF15, FKBP1A, HLA-DPB1, CD276, IL17B

Column: Table_2.XLSX-Sheet1-Unnamed_18
Caption: immune-related functions. The molecular markers of each immune cell and pathway were presented in **Supplementary Table 2**  Click here for additional data file
Genes (6): TIRAP, HLA-DRA, TNFRSF9, CD86, TNFRSF14, TIGIT

Column: Table_2.XLSX-Sheet1-Unnamed_19
Caption: immune-related functions. The molecular markers of each immune cell and pathway were presented in **Supplementary Table 2**  Click here for additional data file
Genes (5): MAL, IDO2, IL33, CCR8, ILF2

Column: Table_2.XLSX-Sheet1-Unnamed_20
Caption: immune-related functions. The molecular markers of each immune cell and pathway were presented in **Supplementary Table 2**  Click here for additional data file
Genes (5): CD276, LILRB1, PTGES, CX3CR1, LTA

Column: Table_2.XLSX-Sheet1-Unnamed_21
Caption: immune-related functions. The molecular markers of each immune cell and pathway were presented in **Supplementary Table 2**  Click here for additional data file
Genes (6): CD40, DOK2, CCR8, SLC35F2, TNFRSF12A, HLA-F

Column: Table_2.XLSX-Sheet1-Unnamed_22
Caption: immune-related functions. The molecular markers of each immune cell and pathway were presented in **Supplementary Table 2**  Click here for additional data file
Genes (6): IL21R, HLA-G, CD6, TNFSF12, TNFRSF4, SCARB1

Column: Table_2.XLSX-Sheet1-Unnamed_23
Caption: immune-related functions. The molecular markers of each immune cell and pathway were presented in **Supplementary Table 2**  Click here for additional data file
Genes (6): CSF3, HLA-DMB, CD14, AHCYL1, TNFSF14, PAG1

Column: Table_2.XLSX-Sheet1-Unnamed_24
Caption: immune-related functions. The molecular markers of each immune cell and pathway were presented in **Supplementary Table 2**  Click here for additional data file
Genes (6): SOCS2, TNFSF4, HHLA2, HLA-DPA1, LAX1, BLNK

Column: Table_2.XLSX-Sheet1-Unnamed_25
Caption: immune-related functions. The molecular markers of each immune cell and pathway were presented in **Supplementary Table 2**  Click here for additional data file
Genes (5): CD244, PLEK, IFIT3, BMP3, ETV7

Column: Table_2.XLSX-Sheet1-Unnamed_26
Caption: immune-related functions. The molecular markers of each immune cell and pathway were presented in **Supplementary Table 2**  Click here for additional data file
Genes (5): CX3CL1, CD274, RETNLB, PIK3CD, BCL2L1

Column: Table_2.XLSX-Sheet1-Unnamed_27
Caption: immune-related functions. The molecular markers of each immune cell and pathway were presented in **Supplementary Table 2**  Click here for additional data file
Genes (5): BMP5, RRAGB, HAVCR2, SLAMF1, IFIT2

Column: Table_2.XLSX-Sheet1-Unnamed_28
Caption: immune-related functions. The molecular markers of each immune cell and pathway were presented in **Supplementary Table 2**  Click here for additional data file
Genes (5): ISG15, CXCR2, XCL1, CD27, ACSL4

Column: Table_2.XLSX-Sheet1-Unnamed_29
Caption: immune-related functions. The molecular markers of each immune cell and pathway were presented in **Supplementary Table 2**  Click here for additional data file
Genes (5): GPR171, TNFRSF10D, BTLA, OAS2, CHRNA6

Column: Table_2.XLSX-Sheet1-Unnamed_30
Caption: immune-related functions. The molecular markers of each immune cell and pathway were presented in **Supplementary Table 2**  Click here for additional data file
Genes (5): LGALS9, XCL2, BATF, REL, BMP2

Column: Table_2.XLSX-Sheet1-Unnamed_31
Caption: immune-related functions. The molecular markers of each immune cell and pathway were presented in **Supplementary Table 2**  Click here for additional data file
Genes (5): LAX1, TMIGD2, TBX21, OAS3, CXCL14

Column: Table_2.XLSX-Sheet1-Unnamed_32
Caption: immune-related functions. The molecular markers of each immune cell and pathway were presented in **Supplementary Table 2**  Click here for additional data file
Genes (5): ADPRH, CD2, CCL28, CD28, CD44

Column: Table_2.XLSX-Sheet1-Unnamed_33
Caption: immune-related functions. The molecular markers of each immune cell and pathway were presented in **Supplementary Table 2**  Click here for additional data file
Genes (5): CXCL3, CD53, TNFRSF4, CD48, PPARG

Column: Table_2.XLSX-Sheet1-Unnamed_34
Caption: immune-related functions. The molecular markers of each immune cell and pathway were presented in **Supplementary Table 2**  Click here for additional data file
Genes (5): TNFRSF25, BMP6, ANKRD10, BST2, KLHL6

Column: Table_2.XLSX-Sheet1-Unnamed_35
Caption: immune-related functions. The molecular markers of each immune cell and pathway were presented in **Supplementary Table 2**  Click here for additional data file
Genes (5): CD274, CD40LG, CCL21, SLAMF6, OAS1

Column: Table_2.XLSX-Sheet1-Unnamed_36
Caption: immune-related functions. The molecular markers of each immune cell and pathway were presented in **Supplementary Table 2**  Click here for additional data file
Genes (5): CD40, CXCL9, NOX1, CASP1, ADORA2A

Column: Table_2.XLSX-Sheet1-Unnamed_37
Caption: immune-related functions. The molecular markers of each immune cell and pathway were presented in **Supplementary Table 2**  Click here for additional data file
Genes (5): PLA2G2A, LY75, CCL23, VTCN1, SIT1

Column: Table_2.XLSX-Sheet1-Unnamed_38
Caption: immune-related functions. The molecular markers of each immune cell and pathway were presented in **Supplementary Table 2**  Click here for additional data file
Genes (5): NPTN, TNFRSF4, CD160, IFIT1, IL6

Column: Table_2.XLSX-Sheet1-Unnamed_39
Caption: immune-related functions. The molecular markers of each immune cell and pathway were presented in **Supplementary Table 2**  Click here for additional data file
Genes (5): CD44, IFITM3, TNFRSF18, CD79A, SSTR3

Column: Table_2.XLSX-Sheet1-Unnamed_40
Caption: immune-related functions. The molecular markers of each immune cell and pathway were presented in **Supplementary Table 2**  Click here for additional data file
Genes (5): IL17RD, TNFSF18, IL1RN, GRSF1, CD247
